Gene lists read by software from the paper's tables and supplementary files (Rummagene). Names were converted to human gene symbols, whatever the organism studied; row order is not kept.

Genes (28): CTBP1, KAT6A, DMD, RAF1, PTCHD1, NF1, TSC2, ZMYM3, XDH, MBD5, DMPK, AFF3, FAM50A, YY1, MECP2, ZFX, EBF3, OCRL, KDM5C, SETBP1, CP, SHANK2, TSC1, ARSD, KAT5, STS, CASK, ID1
Column: 42003_2025_8330_MOESM4_ESM.xlsx-Sheet1-Disease_abbreviation

Genes (34): NF1, OCRL, TSC1, MECP2, KDM5C, SCN2A, MBD5, FAM50A, ZFX, RBFOX1, STS, CTBP1, SHANK2, DMD, EBF3, KAT6A, TSC2, KAT5, GNAQ, YY1, IQGAP2, CASK, GRIN2B, NUDT21, RAF1, AFF3, SHANK3, DMPK, FMR1, UBE3A, PTCHD1, ZMYM3, LZTR1, SETBP1
Column: 42003_2025_8330_MOESM4_ESM.xlsx-Sheet1-Gene_locus

Genes (31): SLC19A1, COL18A1, MDK, ETS2, PDXK, MRPS6, LOC102724200, CSTB, UBE2G2, SUMO3, PRMT2, PWP2, PIGP, LOC102724023, HMGN1, ATP5PF, CCT8, DONSON, URB1, POFUT2, TMEM50B, MRPL39, HEMK2, CFAP298, MCM3AP, SLX9, GATD3, SOD1, PAXBP1, LOC102724159, GART
Column: 42003_2025_8330_MOESM7_ESM.csv--HGNC; 42003_2025_8330_MOESM7_ESM.csv--ENSEMBL

Paper: PMC12159135
